Paper: PMC6444936
Gene lists read by software from the paper's tables and supplementary files (Rummagene). Names were converted to human gene symbols, whatever the organism studied; row order is not kept.

Column: nihms-1504428.nxml--Gene
Caption: and protein levels of the NRF2-responsive genes NQO1 and HMOX1 (Extended Data Fig. 1f-g; **Extended Data Table 1**)  Primer sequences for real-time qPCR and cloning experimentsNQOlHMOX1ME1GCLMTXNRD1FTH1GSREPHX1ABCC2PRDX1NQ02GSTM3SOD1GSTP1GCLCGLOlPGK1TUBG1
Genes (15): ME1, GSR, PGK1, GCLM, PRDX1, HMOX1, GSTM3, SOD1, GSTP1, FTH1, TUBG1, TXNRD1, EPHX1, GCLC, ABCC2
